Paper: PMC5083090
Source: Rummagene, which extracts columns of genes from supplementary tables. Genes are given as human symbols even where the study used another organism, and not in the table's order.

Column: 10.1074_M115.057117_mcp.M115.057117-3.xlsx-Dataset_S2_iTRAQ_quantitation_J-HIC_fraction
Caption: Supplemental Data
Genes (19): C4A, C9, C6, UBA7, C5, PLAC8, DIO3, NDUFA5, C2, ENPP3, NDUFA2, C12orf57, C3, SUPT20H, MAB21L3, ACKR2, DIO2, NDUFA6, NDUFB4

Column: 10.1074_M115.057117_mcp.M115.057117-3.xlsx-Dataset_S2_iTRAQ_quantitation_J-SEC_fraction
Caption: Supplemental Data
Genes (12): NDUFA2, C3, C5, C4A, PLEKHM1, NDUFA5, NDUFB4, ENPP3, NDUFA6, C2, C6, CD80
